Paper: PMC8409102
Gene lists read by software from the paper's tables and supplementary files (Rummagene). Names were converted to human gene symbols, whatever the organism studied; row order is not kept.

Column: NIHMS1735646-supplement-2.xlsx-resistant-like_vs_other_motifs-feature
Caption: T cell development, transformation, and malignancies, such as GATA3, RUNX1, and MYC (Figure S7A; **Table S1**)
Genes (37): EBF1, NF1, CTCF, RUNX2, BRIP1, STAT4, JUNB, NKRF, MYC, ELF1, ETV1, BACH2, STAT1, FOXO1, ATF3, BATF, RUNX1, MAFK, GABPA, FOS, ZFX, FLI1, ETS1, ELF3, USF1, IRF1, BMAL1, ETV2, NRF1, IRF2, NFE2L2, STAT5A, TFE3, FOSL2, ELK4, STAT3, RFX2

Column: NIHMS1735646-supplement-6.csv--gene
Caption: that potentially bound enhancer E2 in non-resistant-like but not resistant-like parental cells (Figure S7E; **Table S5**)
Genes (50): MYB, GATA3, TBP, EOMES, SOX15, ASCL2, BCL6B, LEF1, ESRRA, TCF7L2, ARID3A, MTF1, ZIC2, MAX, RARA, SOX4, E2F3, KLF7, EGR1, SOX7, GMEB1, HIC1, SOX12, SMAD3, MAFB, TCF3, ELF3, TCF7, ATF1, FOXK1, SOX11, SRF, MAFK, HBP1, ARID5A, RXRA, IRF3, ZBTB3, HOXA3, MYBL1, BBX, SOX5, ZSCAN4, RFX4, GABPA, RFX3, SP4, E2F2, FOXJ3, GLIS2
